Paper: PMC7574188
Gene lists read by software from the paper's tables and supplementary files (Rummagene). Names were converted to human gene symbols, whatever the organism studied; row order is not kept.

Column: 13148_2020_942_MOESM2_ESM.xlsx-1_EWAS_FDR_Results-Unnamed_7; 13148_2020_942_MOESM2_ESM.xlsx-3_Factor_FDR_Results-Unnamed_1
Caption: differentially methylated in association with the neonatal morbidity risk scores after Bonferroni adjustment (Table **2**)  Additional file 2: Supplemental Excel Tables 1–4
Genes (64): ABLIM1, AGPS, AP1B1, ARHGAP32, ARMH3, ASXL2, ATN1, BAZ1A, BLNK, BLOC1S3, CAMKK2, CAPN15, CAST, CD163L1, CEP43, CORO1C, CPEB4, DDX23, ELAPOR1, EVA1B, FAM78B, GLRA1, GPM6A, ILKAP, ITPR2, KIAA1328, KIF1C, KPNA1, LGR4, LRRC3B, LSS, MARK2, MCTP2, MGST1, MINK1, MYOF, NCK1, NELL1, NET1, NFE2L3, NHLRC2, NPFFR2, NPL, PBX1, PHLDA3, RCAN1, SERPINB8, SLX9, SMYD3, TBC1D4, TBC1D9, TENM2, TMED8, TMEM245, TMEM266, TNS3, TSHZ2, UNC5CL, UVRAG, VAV3, VOPP1, WNT3A, ZNF608, ZNF780A

Column: 13148_2020_942_MOESM2_ESM.xlsx-4_Complications_FDR_Results-Unnamed_1
Caption: differentially methylated in association with the neonatal morbidity risk scores after Bonferroni adjustment (Table **2**)  Additional file 2: Supplemental Excel Tables 1–4
Genes (63): ABLIM1, AGPS, AP1B1, ARHGAP32, ARMH3, ASXL2, ATN1, BAZ1A, BLNK, BLOC1S3, CAMKK2, CAPN15, CAST, CD163L1, CEP43, CORO1C, CPEB4, DDX23, ELAPOR1, EVA1B, FAM78B, GLRA1, ILKAP, ITPR2, KIAA1328, KIF1C, KPNA1, LGR4, LRRC3B, LSS, MARK2, MCTP2, MGST1, MINK1, MYOF, NCK1, NELL1, NET1, NFE2L3, NHLRC2, NPFFR2, NPL, PBX1, PHLDA3, RCAN1, SERPINB8, SLX9, SMYD3, TBC1D4, TBC1D9, TENM2, TMED8, TMEM245, TMEM266, TNS3, TSHZ2, UNC5CL, UVRAG, VAV3, VOPP1, WNT3A, ZNF608, ZNF780A

Column: 13148_2020_Article_942.nxml--Gene
Caption: same confounding variables that were included in the EWAS (Additional file 2: Excel Table E**4**)  CpG-specific associations between DNAm with BPD, SBI, INF and ROP (all were included in the model) while adjusting for gestational age at birth (weeks), sex, whether the infant was outborn, the proportion of epithelial cells, recruitment site, batch, and PMA (weeks) where appropriate; the beta coefficient represents the average difference in DNA methylation for infants that experienced that morbidity in the NICU, relative to those that did not, while adjusting for the other health complications included in the neonatal morbidity risk scorep valueHPS4;SRRDFGFR1OP6q22.336q13TNS3TMEM266LRRC3BZNF780ATENM210q21.1
Genes (6): CEP43, LRRC3B, TENM2, TMEM266, TNS3, ZNF780A
